Source: Rummagene, which extracts columns of genes from supplementary tables. Genes are given as human symbols even where the study used another organism, and not in the table's order.

Genes (18): TNF, GAPDH, AKT1, TOP2A, PIK3CG, SRC, PELI1, INS, ACLY, IL6, NFKB1, PTPRC, TP53, HSPA5, IL1B, NOTCH1, UBC, PRDM10
Column: GHFBB-11-216.nxml--Unnamed_1
Caption: the figure 3. The hub and bottleneck nodes are determined and tabulated in the **table 1**  Rows 1-10 are the hub-nodes and The 1, 3, and 11-18 rows are bottleneck genes of celiac network. The rend color refers to hub-bottleneck nodes and green color is corresponded to bottleneck genes. The query genes are presented as yellow highlighted nodes. The normalized betweenness centrality (NBC) is shown in the last column of tableGAPDHAKT1TP53PRDM10SRCNFKB1IL6PIK3CGINSTNFIL1BNOTCH1HSPA5PTPRCUBCTOP2AACLYPELI1

Paper: PMC6040039
